Paper: PMC9547813
Source: Rummagene, which extracts columns of genes from supplementary tables. Genes are given as human symbols even where the study used another organism, and not in the table's order.

Column: NIHMS1789716-supplement-Supplementary_Tables.xlsx-TableS1C-Unnamed_2
Caption: endothelial cells, astrocytes, oligodendrocytes, excitatory and inhibitory neurons – and analyzed all pairwise combinations (**Supplementary Table 1A**)  Supplementary Table 1. MCPs identified in the (A) mouse hypothalamus, (B) mouse cerebellum, and (C) human NSCLC, based on MERFISH10, Slide-Seq, and SMI data, respectively.Supplementary Table 2. IBD MCP identified in human colon based on scRNA-Seq data16.Supplementary Table 3. AD MCPs identified based on single-nucleus data from brain autopsies17.Supplementary Table 4. Melanoma MCPs identified based on scRNA-Seq data55
Genes (182): RAMP1, WIF1, CHI3L1, CCND1, JCHAIN, VEGFA, RARRES1, IL2RA, ITGA5, SELL, PLAC8, CLEC5A, THBS1, SRGN, MMP12, S100A6, CCL13, SERPINA1, S100A4, LGALS1, IER3, IL6, MIF, PDGFC, CLU, CXCL10, COL1A2, SAT1, ACTG2, LYZ, CD55, JAG1, CD2, ITGAX, NDRG1, IL6ST, JUN, MYH11, COL9A2, MGP, CD83, TNFRSF19, HSPA1A, COL8A1, C1QA, GPX1, BTG1, NFKBIA, CDKN1A, FKBP11, ICAM1, ANXA2, HSP90AA1, IGFBP5, FOS, TNFSF10, ACTA2, TWIST1, MT1X, CCL11, KRT7, BST2, B2M, GSN, MT2A, CCL3, C5AR2, ZFP36, C1QC, MYL9, HSPA1B, CXCL9, IGF2, CCL2, COL3A1, CCL21, RIGI, MARCO, DUSP1, S100A8, PSAP, FABP5, CCL4, VCAN, RGCC, C1QB, RGS2, MMP1, FCGBP, VIM, CYP1B1, FN1, CCL19, GPR183, OAS2, MX1, HSP90AB1, C11orf96, COL11A1, TNFRSF21, IL7R, CD163, RGS5, CALD1, CD14, CTLA4, IFIH1, COL6A2, TPM1, TIMP1, CD209, ETV5, CD74, IGFBP3, CCL5, GAS6, ETS1, JAK2, COL6A3, ITGB5, INHBA, RGS1, SLC40A1, CD68, FGFR2, CD274, KRT1, PTGDS, IDO1, LUM, CXCL14, TCL1A, FZD1, KRT19, OAS3, TPM2, IL1B, FOXP3, CCL18, GLUL, COL5A1, COL6A1, LTF, HSPB1, SPP1, MMP9, CXCR4, TXK, MAF, S100A10, FCGR3A, COL12A1, GADD45B, CFD, SELENOP, BCL2, COL14A1, AREG, STAT1, CCL3L3, TAGLN, COL18A1, HILPDA, TWIST2, MS4A1, IFITM1, IFI27, DUSP5, IFITM3, JUNB, KLF2, SOD2, MS4A4A, PDGFRA, IL1R1, IL32, IGF1, THBS2, COL1A1, IL1RN, SLC2A1, MERTK

Column: NIHMS1789716-supplement-Supplementary_Tables.xlsx-TableS2-Supplementary_Table_2_IBD_MCP_identified_in_human_colon_based_on_scRNA-Seq_data
Genes (36): SOX4, RPS11, RPS28, CCDC88B, RPL39, HSP90AA1, SPINK1, RPS29, RPL37A, RPS20, LYZ, RPL34, SRSF6, RPL37, RPL38, SLC12A2, HELLS, DDX21, MT-ND3, RPS24, SEC61G, TRA2B, CTNNB1, RPL41, HSP90AB1, RPS21, EGR3, VEGFA, NDUFB1, EPHB3, RPS27, ARGLU1, CCL20, LIPH, SLC38A2, MUC1

Column: NIHMS1789716-supplement-Supplementary_Tables.xlsx-TableS2-Unnamed_1
Genes (63): RPS27A, GLUL, EIF4G2, RPS11, TSPAN8, EGR3, TRA2B, RPL38, RPL37A, CMTM6, NFIA, SEC61G, EIF3E, SET, RSL24D1, RPL39, EPHB3, RPL22L1, TBL1XR1, CCL20, LSM5, ASCL2, CANX, TMEM123, RPS24, UQCRB, RPS27, GOLIM4, RPS29, CXADR, CTNNB1, CAPZA1, TM9SF3, DDX3X, ATP5MJ, AGR3, SLC38A2, ATP1B1, NUCLEOLIN, OLFM4, RPS12, POLR2K, RPS20, YWHAE, CD44, GNAQ, SFPQ, DDX21, SPINK1, RPL37, CERS6, SOX4, FN1, MORF4L1, C6orf62, MT-ND3, RPS28, HSPE1, SLC12A2, RPL34, ITGA6, SUB1, PPP1CB

Column: NIHMS1789716-supplement-Supplementary_Tables.xlsx-TableS2-Unnamed_2
Genes (35): KCTD12, F13A1, ZEB2, STAT1, SET, PHACTR2, LRRK2, FYB1, ITGAM, TFEC, UQCRB, IRF1, LCP1, CR1, EGR1, PRKCB, SUB1, TCF4, RGL1, CLEC7A, STOM, VCAM1, MAN1A1, CREBL2, GASK1B, ATP5MJ, LY96, CYBB, CCNI, HSP90AA1, MT-ND3, RPL39, CD93, SPRED1, MEF2C

Column: NIHMS1789716-supplement-Supplementary_Tables.xlsx-TableS2-Unnamed_3
Genes (65): RPL34, PIP4K2A, C11orf21, STK4, N4BP2L2, SET, ATM, CDC25B, TMSB10, RPL37A, TSPYL1, RPS21, ANKRD11, CBX6, RPS29, PPP2R5C, ATP5MK, RPL38, CDC42SE1, PCSK7, SORL1, CMC1, SRRM2, ATP5MJ, COX7B, ZC3HAV1, TNRC6B, CAPZA1, RBM38, RPL23, TRA2A, PTP4A2, COX7C, FUS, YWHAZ, TCF7, MDM4, SLC38A2, RPS27, EOMES, P2RY8, SEC61G, RPL39, RPS24, CDC42, C16orf54, RNF213, KLRG1, SUB1, TOMM7, CCNL1, RPL37, PRKCB, B4GALT1, ZEB2, AAK1, SFPQ, UQCRB, FAM107B, C1orf56, MT-ATP6, RPS11, MT-ND3, RPS28, CD81

Column: NIHMS1789716-supplement-Supplementary_Tables.xlsx-TableS2-Unnamed_4
Genes (56): RPL39, RANBP2, RBM39, REL, RPS29, PGAP1, CDKN1B, RPS11, RPL23, HEXIM1, DNAJB6, N4BP2L2, ATP5MJ, NAP1L1, SUB1, RPS28, HINT1, SNRPG, SKIL, CNOT6L, JMY, JMJD1C, MAF, RPL37A, CCNL1, IRF1, POMP, RPL37, RPL34, SPTY2D1, FYB1, EML4, EIF3E, RPL38, TSPYL1, ZDBF2, ARID5B, UQCRB, PRRC2C, BCLAF1, SESN3, RNF19A, MYCBP2, GPM6B, RNF139, RPS21, PRMT9, KLRB1, SFPQ, COX7C, COX7B, STK4, ELF1, BRD2, METTL8, SEC61G

Column: NIHMS1789716-supplement-Supplementary_Tables.xlsx-TableS2-Unnamed_6
Genes (160): CD9, CA2, NDUFB8, ATP5MC2, NDUFA13, TMEM176B, PXMP2, TST, PPARG, ATP5MC3, S100A16, FABP1, TSPO, C1QBP, FAM162A, GPT, RPSA2, CRYL1, SUCLG1, MDH2, LGALS9, PRAP1, GSTM4, LGALS4, ATP5PB, COX4I1, KRT8, PDHA1, IDH3B, FTL, ATP5F1B, S100A14, ATP5MF, PTGR1, PSMB10, ATP5PO, NDUFS2, NDUFS3, SLC51B, UBB, PRDX5, ATP5F1D, DHRS4, COX5B, CHMP2A, AMN, NDUFS8, ATP5F1A, COX6B1, PHGR1, CHCHD2, CLIC1, ETFB, ACADS, MGLL, MYO1A, PRDX2, PYCARD, PFN1, SRI, ECH1, SLC25A5, MESP1, FCGRT, ARF5, UQCRC2, NDUFA7, ATP5PD, MPC2, NDUFS7, CKMT1A, FXYD3, CES2, PLEKHJ1, ADH5, AKR7A3, NDUFA9, SQOR, SULT1A1, PNKD, CISD3, UQCRFS1, PPDPF, NDUFB10, ZG16, ETHE1, MPST, PRR13, PSMD9, STAP2, TSPAN1, IFITM1, ACSF2, UQCRC1, EIF6, BLVRB, NDUFA10, FABP5, CA1, COA3, HSD11B2, ATP5IF1, MYL6, CKMT1B, EPCAM, SDHB, COPE, CALM1, SELENBP1, NME1-NME2, NDUFB2, CD99, ATP5F1C, COX6A1, GPR15LG, CHP2, ECHS1, NDUFV1, LAMTOR4, CBR1, ALDOA, BSG, URAD, MYL12B, PSMB3, ID3, NDUFB9, CLDN7, MCRIP2, PEBP1, DHRS11, CHCHD10, PHB1, EIF3K, NDUFAB1, AKR1B10, CYC1, LGALS3, ACAT1, CD63, EPHX2, TMEM141, MVP, DECR1, UQCR10, MGST3, ARL6IP4, NDUFA11, ATP5MC1, NDUFV2, GSTK1, ARPC3, ETFA, ACAA2, FTH1, MDH1, DCXR, TPI1, RPL17, CFL1

Column: NIHMS1789716-supplement-Supplementary_Tables.xlsx-TableS2-Unnamed_7
Genes (19): ITGB7, CIAO2B, YWHAH, SERPINF1, LGALS3, SELENOW, AP2S1, ALOX5AP, ABHD12, HLA-DQB2, RPS2, NAXE, CAPG, MYDGF, QPRT, LSP1, TMSB4X, SVBP, PFN1

Column: NIHMS1789716-supplement-Supplementary_Tables.xlsx-TableS2-Unnamed_8
Genes (96): HMOX2, ANXA2, MYL6, CDK2AP2, ATP5F1B, ARPC3, ARPC2, ALDOA, BST2, S100A11, ID2, JAML, PSMD8, TMBIM6, PSMB1, SLC25A5, DHRS7, RPL17, EIF6, TBCB, NDUFA13, BCAP31, IL32, XRCC6, SLC3A2, PFN1, RPS4Y1, PPDPF, CYBA, CD96, YBX1, GSTK1, RPL15, MDH1, PSMA5, BRK1, CD3E, CD52, AP1S1, ECH1, ARHGDIB, NCF1, CLDND1, CAPZB, ACTB, LRRC69, ALOX5AP, ATP5F1C, VAMP8, IFITM1, SIRPG, PRR13, MIF, PTPRCAP, CAPG, TMIGD2, HLA-G, CORO1A, COX6A1, CD99, ARL6IP5, DRAP1, ACTG1, OAZ1, CFL1, PGK1, PRELID1, TMSB4X, XCL1, TMEM14C, CNBP, CIB1, IL2RG, HOPX, RABAC1, SH3BGRL3, GAPDH, MYL12B, PRDX2, BUB3, MYL12A, ENO1, DAD1, RHOC, NDUFV2, TRAPPC1, COPE, PGAM1, ARPC1B, RPS2, CKLF, CD3D, TPI1, CLIC1, RGS10, PKM

Column: NIHMS1789716-supplement-Supplementary_Tables.xlsx-TableS2-Unnamed_9
Genes (93): CD3E, RPS3, CD2, FERMT3, PTPRCAP, CD99, GAPDH, APOBEC3G, DHRS7, SH3BGRL3, CXCR6, RPS6, PPDPF, IL32, ANXA6, HMOX2, TRAF3IP3, TBCB, RPL10, PSME1, ITM2B, NCOR2, LCK, CD37, CLIC1, RPL17, LY6E, MYL12B, ARPC1B, FKBP8, MIF, S100A11, RAB5C, ARHGDIB, FLT3LG, RNF167, CD3D, EMP3, RPL12, ALOX5AP, TPI1, PSMB10, PGK1, ARPC3, BST2, TMBIM6, ARF5, MYL6, PLP2, ATP5F1B, RPSA, KRTCAP2, DRAP1, CFL1, HLA-G, CAPZB, ALDOA, IFITM1, CXCR3, BUB3, GZMA, GSTK1, TMSB4X, ACTB, NDUFA13, PSME2, CD52, MDH1, UBE2D2, TRAPPC1, HLA-A, UBB, XRCC6, PFN1, PRR13, COPE, SELENOH, ARL6IP4, CD53, BIN1, ICAM3, ISCU, UBC, PSMD9, MYL12A, ARPC2, ECH1, HCST, ATP5F1A, CNBP, GMFG, CORO1A, ATP5F1D

Column: NIHMS1789716-supplement-Supplementary_Tables.xlsx-TableS3-Unnamed_2
Genes (52): IRS2, HSPD1, KAT7, MYO10, CEP97, SLC22A17, RAB1B, RBM8A, SOX10, RPS27, RBBP6, ATF4, GPS2, VSIR, CD163L1, AKNAD1, KLHL8, KLHL24, IST1, EIF4G2, TRIM28, MAT2A, TRIM8, MOB2, RELN, POLR2M, GTPBP6, ATP5MK, ELOB, CALCOCO1, ZNF155, RALGDS, RHOBTB3, TPRN, GTF2I, STARD7, IRF2BP2, RPL38, ANKRD40, VWA1, RBM48, LGALS3BP, RBIS, MAP1LC3B, NRIP2, TLE4, LAMP1, ZNF853, RPL35, OGT, JTB, SCAMP4

Column: NIHMS1789716-supplement-Supplementary_Tables.xlsx-TableS3-Unnamed_3
Genes (21): HSPB1, SOX8, NDUFA2, RPL34, PLXNB1, C11orf96, AHSA1, ISOC2, BZW1, RPS16, MSH4, HSP90B1, ETV1, CLIP3, TMT1A, CD163L1, SEC61A1, HNRNPH1, H2AC6, RPS11, NFKBIA

Column: NIHMS1789716-supplement-Supplementary_Tables.xlsx-TableS3-Unnamed_4
Genes (48): RHPN1, HBG2, FXR1, PLXNB2, STK32A, TMEM14C, LARP7, PRELP, RPS27L, AGPAT2, CHPF, HGF, PTTG1IP, RASL12, ZMYM3, NR4A1, SYTL4, PLEC, VWA1, TNFRSF1A, PLCG2, RPL36, NR2F1, VAMP3, DNAJB1, LAMB2, DAG1, AUP1, SLC30A1, ZFP36L1, RPL30, ATF3, CSRP1, SAMD1, CDAN1, HP1BP3, CD81, PPTC7, DVL1, CSF1, HLA-E, DTX3, RBM22, BAHD1, HVCN1, EZR, TMBIM6, MSLN

Column: NIHMS1789716-supplement-Supplementary_Tables.xlsx-TableS3-Unnamed_5
Genes (56): PKD2, EEFSEC, GPHN, ASAP1, DYM, DLGAP1, ICA1, LRRC7, ARHGAP26, UBR2, SYN2, DAB1, CYRIB, AHI1, PPP2R2B, CDH13, RUNDC3B, SNRPN, ATP11A, XKR4, PRICKLE2, ARNT2, EFNA5, FBXL17, DYNC1I1, DGKI, NEBL, ERC2, LHFPL3, WWOX, GRID1, GRIK1, MAGI2, DTNA, RBMS3, SAMD4A, EPB41L3, GABRB3, DAAM1, ADCY8, RAB3C, PPFIA2, ANK3, SLC4A10, SGIP1, FBXO16, PTPRJ, MDGA2, STXBP5, ZNF280D, PHACTR1, ASTN2, TMTC2, CSMD2, ICA1L, OTUD7A

Column: NIHMS1789716-supplement-Supplementary_Tables.xlsx-TableS3-Unnamed_6
Genes (105): RGS7, PAK5, TBCK, CNTNAP5, CCDC91, PTCHD4, NCALD, GPR158, NALCN, TMEM178B, PRKCA, FER, TRPM3, SPATA7, STRBP, RPS6KA3, AIG1, SGCD, LINGO2, KIRREL3, DTNB, ARHGEF11, TARBP1, MPPED2, AKT3, DGKI, NPAS3, FMN1, TPK1, PKNOX2, KCNQ3, BABAM2, PTPN14, MTCL1, QTMAN, RECK, SORBS1, MAST4, ERC2, DYM, ADK, SYTL2, FAM81A, SBF2, SLC44A5, HECW1, ZCCHC7, DTNA, XKR6, PCNX2, CACNA2D3, PLCB1, DCLK1, EML6, TENT2, CEP192, SEMA6D, KCNH1, ITFG1, UNC79, TCF12, ATP2B2, NRCAM, TASP1, NIPAL2, SCN8A, ASIC2, MDGA2, SFXN5, LDLRAD4, ANO10, MAGI1, TMEM117, ATXN1, KCTD8, FAT3, ZFPM2, NEBL, SAMD12, PDE10A, GARNL3, FBXL17, SLC35D4, PHACTR1, ASAP2, TTLL11, TANC2, FAF1, SLC25A37, GRIN2A, PPP2R2B, RIMS1, KLF12, CLEC16A, NTM, KALRN, GABRG3, CACNB4, FBXO16, MLIP, UNC13A, STAT4, EPB41L3, SPG11, PTPRG

Column: NIHMS1789716-supplement-Supplementary_Tables.xlsx-TableS3-Unnamed_7
Genes (19): DHRS12, AGK, TTF2, POC1B, BTBD9, CAMK2A, PPP2R2B, DYNC2LI1, TRIM66, SRBD1, PTPDC1, MYO15B, ANK2, NCOA2, SCMH1, ANXA6, ASCC2, ARSI, TP53TG5

Column: NIHMS1789716-supplement-Supplementary_Tables.xlsx-TableS3-Unnamed_8
Genes (21): PRKCB, CTNNA2, TIMP3, PDK3, FRMD3, CACNA1D, RGS7, PTPRT, FBXW8, KCNJ6, SRGAP3, SYN2, RORA, TENT5A, OPCML, RAB3C, TAMM41, MAP1B, ANKS1B, SLC10A7, AP2B1

Column: NIHMS1789716-supplement-Supplementary_Tables.xlsx-TableS3-Unnamed_9
Genes (41): BCCIP, ZNF423, GRIA2, CAPRIN2, TSEN2, NRDC, ARHGAP24, TENM2, SORCS2, IL6R, CIRBP, ARID1B, ABI1, EML6, GRID1, PHF21B, GPC5, PREX2, CLASP2, NTM, PAMR1, CLEC16A, FUS, TM7SF2, NRXN1, ACOT11, ACSS1, TDRD3, RALGAPA2, MSI2, NPAS3, MAP3K5, LSAMP, ARIH1, GNPTAB, SLCO1C1, BRINP2, ADPRM, CABLES1, WWOX, ALDH1A1

Column: NIHMS1789716-supplement-Supplementary_Tables.xlsx-TableS3-Unnamed_10
Genes (121): RBM48, YAF2, SLC3A2, GPR75-ASB3, ZNG1A, CEP97, PLEKHA1, DHX9, PGRMC2, SPOUT1, PHYHIPL, LDLRAD3, HEY2, MTMR10, RDX, PRPF18, FN3KRP, N4BP2L2, ARHGAP5, NRP2, STX10, HSD17B11, SLC6A15, TLE4, RRBP1, TAFA1, MIS18A, ZNF365, BDP1, OSTM1, AUP1, MOB1A, LHFPL3, SRSF3, LIFR, NRIP2, STARD7, ZNF397, IDI1, SNX25, ZNF331, HSPD1, RSAD1, RBBP6, CDK19, ARID2, CDC42SE1, SQSTM1, MPHOSPH10, DIS3, GTPBP8, TRIM4, JTB, ITPKB, ELF1, PTCH1, TRIM16, CADM1, CPQ, LAYN, TMEM229A, MAP4K5, PHF21B, POT1, AKNAD1, CYB5R1, SOX10, CTNNB1, PAPOLA, KLHL8, ZNG1B, COIL, HRAS, KTN1, PHF3, NEK7, ZNF32, RELN, ZNF470, DEK, RPL38, GREB1L, CLDN12, GXYLT1, INTS6L, POU3F2, ATF4, RBIS, PTPRM, EMC2, TBC1D8B, ZMYM5, GPC5, RNF20, DYNC1LI2, PTPN12, RPS27, VCPKMT, MOB2, NPTX2, SSR2, ARHGAP12, PRKD1, NUFIP1, ZMYND11, ZNF207, TMEM87A, GPRC5B, CCP110, GALC, DST, RAB2A, CD163L1, FIGN, RALY, SREK1IP1, ZNF420, SPMIP4, IPO7, COLGALT1, DHX15

Column: NIHMS1789716-supplement-Supplementary_Tables.xlsx-TableS3-Unnamed_11
Genes (74): DNAJB2, C2CD2L, ZNF266, SOX8, IMPG2, TLCD3A, PCDHGA1, SNRNP35, RNF135, TRIM23, CEP97, SOX12, FAIM2, RPL34, ATP5PD, WASHC5, TSPYL4, CLIP3, LAMA3, DYNC1I2, VPS4A, MVB12A, TSLIG3C, RADX, MT1M, SCRIB, NFKBIA, CCT8, ARV1, CHSY3, AMFR, SPARC, MGST2, KPTN, FAAH2, H2AC6, TMBIM6, DENND11, TOB1, LNX2, ACBD4, TSR2, PLAAT1, LONP1, CD163L1, ZNF33B, WIZ, ANAPC11, NWD1, CHPF, MYL12B, RPS11, TMT1A, ARHGEF33, EPN1, MOV10, CRIP3, RNASE10, ZNF273, PPP1R12C, NDUFA2, RAB3B, ZBTB2, KIFC2, GPR162, KHDRBS3, SGO1, RTKN, TRIM32, DHX38, MRPL46, RPL37, IGLON5, YJU2B

Column: NIHMS1789716-supplement-Supplementary_Tables.xlsx-TableS3-Unnamed_12
Genes (78): C20orf96, CHST6, S100A6, CFAP210, HLA-DRA, AKAP3, ZNF383, SLC2A8, CTPS1, BAHD1, BTBD1, HLA-E, B3GAT2, DNAI3, COLGALT2, TMEM258, ZDHHC4, PLCXD3, CRELD2, ZNF106, HVCN1, RASL12, CP, TSLIG1, TMEM14C, VCAN, TPR, LAMA4, RPS27L, HSD17B1, PREP, RPS18, NPAS2, CSF1, COMMD8, STX4, CEP152, GAPVD1, WTIP, MYO9B, ANO8, ADAMTSL3, FAU, THBS2, MCMBP, SDK2, PLOD3, ADM, SAMD1, LRAT, ABI3BP, DNAJB1, HBG2, FAM171A1, C6, CACNA1B, KPNA3, GPR37, SIAH1, RPS28, COL27A1, P3H2, EGF, ADAMTS18, TNC, ANKHD1-EIF4EBP3, STK32A, LSMEM1, TINF2, RPL30, UNC93B1, SPATA20, PPIL6, DHRS4, AEBP1, GNAI2, AR, RNF5

Column: NIHMS1789716-supplement-Supplementary_Tables.xlsx-TableS3-Unnamed_13
Genes (62): ACADSB, DTNA, RABL6, THOC6, MAP1A, ZMYM2, RPAP2, MYO1E, VCP, SLC1A5, TCP1, ZFHX3, ZFP14, NSL1, TNFRSF11A, COG2, UBE3B, TMED8, TAF1D, SYT17, KATNAL2, FLT1, ARL13B, DDX49, NPAS3, LRR1, CACNA1A, MELK, THSD7A, KCNQ1, TMEM116, ANKRD40, VWCE, ASB7, HINFP, DCUN1D2, SNCA, MRPL13, SPON1, EXOG, EZH2, LUZP1, LPCAT2, TBC1D5, CNDP2, DHRS9, CEBPA, TLR7, LCP2, TBC1D9, PWP1, ZBTB41, TMPO, SMCO4, PTPRG, ZNG1F, MRPS25, OXA1L, GDI2, HBG2, ZDHHC4, RPS6KA4

Column: NIHMS1789716-supplement-Supplementary_Tables.xlsx-TableS3-Unnamed_14
Genes (36): USH1C, SLC25A29, ATP5MK, VWA1, CHGB, MMS22L, GFOD1, ACADSB, GRAMD1A, ATP6V0E2, TNFRSF21, CHST3, SRBD1, FEM1B, PPP2R2B, IDH3G, ADAMTS17, TP53TG5, RGS4, SHKBP1, STX1A, MYO15B, ASPNAT, CALY, MDGA2, SCAMP4, KCTD6, CD47, PCDH9, NELL2, IDH3B, ZBTB7A, SRRT, ANKRD18A, SGCZ, EIF5A

Column: NIHMS1789716-supplement-Supplementary_Tables.xlsx-TableS3-Unnamed_15
Genes (50): PPIP5K1, PCYT2, ATP8A1, ATG13, SVOP, HERC6, KLHL29, YPEL4, MDN1, XPNPEP3, DNAH17, ZNF711, TRAPPC6A, MEOX1, SCYL2, TOPBP1, STAT1, SLC13A3, TMPRSS5, GNG12, DLGAP2, PTRH2, AFAP1, RPUSD4, IFIT2, NR2C1, RPS6KA6, DLGAP3, ACTR10, SMYD4, SLC6A11, RRP7A, KCNK2, RELL1, PRTG, EXOSC6, NDUFV3, ADAMTS16, EPSTI1, TMEM185A, FUCA2, ESYT2, AP2B1, MKNK1, WDR5, TPM4, CDH4, TASP1, HDAC4, FRMD3

Column: NIHMS1789716-supplement-Supplementary_Tables.xlsx-TableS3-Unnamed_16
Genes (64): PCDH9, MAPK8IP1, FUS, TAGLN3, CADM1, SIPA1L2, GRID1, ADCYAP1R1, STS, ACSS1, ORC3, MAN2A1, MRPL16, CD72, ASPDH, TRAF1, NTM, ERBB4, TENM2, GTF2E1, ZBTB8A, CACNG8, SLC1A3, SAMD9L, CABLES1, ARIH2, LHPP, STMN1, LYAR, GPC5, CLASP2, ZNF423, LSAMP, NPAS3, DNMT3B, TNIK, NRXN1, MAP3K5, ARHGEF26, NALF1, ARHGAP24, PAMR1, NQO2, CCNJL, PNPLA4, FARP1, SLC14A1, BRINP2, FGL1, MSI2, SRSF11, SLC1A2, GLCCI1, NEMF, IPMK, FKTN, RALGAPA2, PGCKA1, MAP2K4, GRIA2, PRDX4, SUMF1, PREX2, RPS2

Column: NIHMS1789716-supplement-Supplementary_Tables.xlsx-TableS3-Unnamed_17
Genes (35): KLRF1, EPDR1, IFI44L, CPD, FAM168B, SAMD9, GZMA, H3-3B, CEMIP2, IRF1, ELMO2, SLC38A1, RUNX3, ATP6V1A, STK17A, ENTPD4, LAPTM4B, JAKMIP2, KLRC1, ZC3HAV1, RAB5IF, EPSTI1, PDE3B, ZNF346, GNLY, USP28, SAMD9L, AXIN1, LSM1, GZMB, UCHL1, TMEM181, IDI1, PDE4D, AREG

Column: NIHMS1789716-supplement-Supplementary_Tables.xlsx-TableS4-Supplementary_Table_4_Melanoma_MCPs_identified_based_on_scRNA-Seq_data
Genes (185): UBE2L6, GSTK1, LCK, PYHIN1, CD84, ARHGAP25, MAP4K1, TRIM22, PSMB10, LY6E, DRAP1, PLAAT4, TGOLN2, TMC6, PARP9, IKZF3, LSP1, GPR174, MYL12B, CD3G, PSMB8, PLEKHF1, LNPEP, IRF2, STAT1, CORO1A, RNF44, OAS2, RNF213, S100PBP, DDX17, SH2D3C, SH3BP2, ARPC2, DGLUCY, RGS3, PSME1, NMUR1, SAMD3, FBXO6, TMBIM4, PLCB2, IFI44L, CTSD, PSMB9, RGS19, TRAF3IP3, ARHGAP1, FGR, RAB37, FYB1, L3HYPDH, ZBP1, APOBEC3D, UTRN, DAXX, IL2RB, MYO1F, SP110, MYL12A, GRAP2, PTGDR, PARP10, GAB3, SASH3, SLAMF7, GIMAP1, MLLT6, A2M, RAC2, CCL3, PTPRCAP, XYLT2, TBC1D10C, PTPN6, ACAP1, TCIRG1, EPSTI1, PPP1R18, ARPC1B, SH3BGRL3, SEC31B, UNC13D, ITGB2, PSD4, SPDYE8, CYTH4, SP100, RBCK1, POLD4, F2R, STK10, FBXO44, MUS81, C2orf68, HCST, SLFN12L, GIMAP2, TRAFD1, GIMAP7, SIRPG, SELPLG, TSPAN32, TXNIP, DDX60, GIMAP5, LENG8, BCL2L1, FERMT3, IFITM1, HSH2D, DTX3L, PCED1B, TNFRSF1A, GBP1, DENND2D, GIMAP6, SHISA5, IRF9, ARPC5L, AGTRAP, CSK, XAF1, UBASH3A, CD52, IFITM2, LIMD2, PTPN4, SLFN5, IL16, ARHGEF3, SHFL, ACTG1, RASAL3, GPSM3, TMC8, SAMD9L, GIMAP4, SYNRG, FCRL6, ARHGAP45, PPM1M, GBP5, CD2, PAXX, TRIM14, NLRC3, PVRIG, SYNE1, CYBC1, CCL3L3, ZAP70, EVL, CD244, RPS6KA1, ARPC4, LCP2, USP28, SPDYE1, CD3D, ABI3, RBL2, CTSC, PHF11, PFN1, IL32, SIT1, DOCK8, ATF6B, RTP4, CD3E, SLAMF8, ANXA2R, GIMAP8, PZP, SLC44A2, GMFG, ARHGAP30, ITGAL, DEF6, ASB2, NLRC5, CD48, ACTB, TRPV2

Column: NIHMS1789716-supplement-Supplementary_Tables.xlsx-TableS4-Unnamed_1
Genes (143): GSTK1, SUSD3, CYBC1, CCR5, GAB3, DENND2D, ARHGAP30, RNF44, TBC1D10C, SHFL, ASB2, PVRIG, SLC38A10, SP110, FLT3LG, LY6E, GBP1, GIMAP7, PYCARD, MYD88, NLRC5, TNFRSF1A, TRIM14, SLFN12L, OXNAD1, WDR1, TRIB2, PSMB10, IRF9, STAT1, DAXX, MACF1, SLAMF1, PTPRCAP, SELPLG, UBA7, NCF4, STN1, PSD4, GIMAP6, CYTH4, PAXX, SHISA5, PARVG, PYHIN1, CD52, DDX17, SNX20, SP100, TRIM22, TRAF3IP3, CCR2, DDX60, PTPN6, XAF1, GIMAP1, TRADD, DEF6, CKLF, APOBEC3D, ACAP1, SEL1L3, TXNIP, LENG8, SLFN5, CMTM3, SASH3, CISD3, SIT1, IL12RB1, XYLT2, LIMD2, IFITM1, ZBP1, TMBIM4, CYFIP2, TRANK1, SH2D3C, GPSM3, PLCB2, MGAT1, GRAP2, NLRC3, PHTF2, CCR1, IFI44L, IL16, LCP2, ACP5, CORO1A, CCND3, ELF4, MYL12A, ATF6B, TNFSF12, CHST12, IKZF3, ABCA2, CISH, ARHGAP45, RBCK1, PPCS, RAC2, FCRL6, ARL6IP5, RTP4, CD3G, UNC13D, TMC8, PHF11, TMEM229B, DGLUCY, GBP3, MAP4K1, SAMD9L, ADORA2A, C2orf68, NBEAL2, IFITM2, GIMAP4, DTX3L, PPP1R18, OAS2, ARPC1B, GBP5, TRPV2, KCNAB2, EIF2AK2, CD3E, CD48, RGS3, TCIRG1, EID1, GIMAP5, EVL, LCK, APOL2, ITGAL, MYO1F, PARP9, TMC6, NOL4L, ABI3

Column: NIHMS1789716-supplement-Supplementary_Tables.xlsx-TableS4-Unnamed_2
Genes (59): MAP3K1, GRK2, GIMAP7, USP15, RNF149, S100A9, FCN1, NADK, TXNIP, FYB1, CSF3R, BIN2, FLI1, RNF213, FOS, CLEC12A, NAIP, CD36, SLC11A1, RNF141, FBXL5, NFE2, KCNE3, SP110, RASGRP4, CNTRL, GIMAP1, ITGAL, LILRA1, LENG8, STXBP2, S100A12, SLA, LPAR6, MDM4, SCIMP, PTPN6, GMFG, ACAP2, STAB1, RAB24, P2RY13, NUP214, CYBC1, VSIR, TNFSF10, XAF1, PRMT2IP, CEACAM1, VCAN, IFI16, PILRB, S100A8, CARD16, ARHGAP25, GIMAP4, TNFRSF8, RAC2, PNISR

Column: NIHMS1789716-supplement-Supplementary_Tables.xlsx-TableS4-Unnamed_3
Genes (35): SP100, ZBP1, PTPRK, RIPOR2, STX7, FCER2, AP1G2, DDX60, CSK, WDFY1, PLEKHF2, PTPN6, ATP8B1, RCSD1, TCL1A, FCRL1, EVL, LIMD2, APOBEC3C, CD180, CIITA, CD52, APOBEC3G, CD19, NIBAN3, XAF1, NSUN5, ITGA4, CD79B, HVCN1, PAX5, TRAF3IP3, SH2D3C, QRSL1, HLA-DOB

Column: NIHMS1789716-supplement-Supplementary_Tables.xlsx-TableS4-Unnamed_4
Genes (235): ZC3HAV1, TNFAIP3, TUBA1A, PGK1, NFKBIA, PIM3, H3-3B, TGIF1, HSPE1-MOB4, POLR2A, LMNA, NR4A2, PER1, SLC25A3, RGPD5, CHMP1B, SOD1, REL, NFE2L2, AREG, FAM177A1, SLFN11, ARL4A, RGS2, S100A10, CALM2, BAG3, PBX4, MOB4, DNAJB1, PELI1, SERPINB9, SLC38A2, SRSF3, IL21R, MYADM, CD44, SARAF, NAB1, GPBP1, EIF5, CCR7, HSPE1, TUBB4B, IFRD1, PMAIP1, ANKRD37, TUBA4A, TENT5C, DNAJA4, INSIG1, MAT2A, ZFP36, SRSF2, RBM8A, PRMT9, HSP90AA1, CLK1, MPZL3, HSP90AB1, DEDD2, DNAJB4, SELENOK, DCTN6, GEM, TSC22D3, ZFP36L2, FOSB, NR4A1, JMY, CKS2, VPS37B, IDI1, TOB2, DNAJB6, DENND4A, OAT, NOP58, EIF1, NAMPT, CYP51A1, JOSD1, EIF4A1, JUNB, MCL1, HEXIM1, TOB1, BTBD19, LEPROTL1, BIRC3, TSPYL2, SRSF7, ISCA1, PPP1R15A, CTNNAL1, TFRC, NINJ1, CHORDC1, JMJD6, CACYBP, ELL2, DDX3X, CEMIP2, HNRNPH1, HSPB1, POLR3E, GNAS, NR4A3, CDKN1A, FTH1, LDHA, TIPARP, HSPA8, SDC4, SLC7A5, DNAJA1, ZNF331, TUBA1C, DUSP4, RANGAP1, SYAP1, CCDC117, RHOH, RALGAPA1, AKIRIN1, FOSL2, B4GALT1, SAMSN1, PTMA, PLK3, STX11, BRD2, RGPD6, RGCC, UBE2B, KDM6B, BCAS2, APLP2, PFKFB3, DDX3Y, PPP1CB, SLC2A3, SKIL, EIF4G2, HSPA5, NFKB1, NASP, ZBTB1, TGIF2, ETF1, MAFF, EZR, UBC, CREM, SRSF6, DNAJB9, AMD1, ANXA1, PTP4A1, TAGLN2, UAP1, BEST1, NOCT, GSPT1, BICDL1, METRNL, ZFAND2A, NIBAN1, CYCS, GTF2B, RELB, HSPD1, SAT1, OAZ1, NUP98, PDE4B, SDCBP, ITPRIP, CD55, TNFSF9, GLA, H2AZ1, ZC3H12A, AHR, ATP2B1, TUBA1B, RANBP2, SRGN, HBP1, SQSTM1, RNF19A, HNRNPUL1, RASGEF1B, FKBP4, SERTAD1, MORF4L2, YPEL5, SIK1, CXCR4, DUSP2, TCP1, BTG1, PHLDA1, ATF4, PRDM2, EIF4A3, TSC22D2, DUSP10, FILIP1L, AHSA1, GABARAPL1, TOPORS, PPP1R15B, TUBB2A, SLC16A1, KPNA2, GTPBP1, ATP1B3, MXD1, CD83, UBB, PAF1, ZC3H12D, NAF1, TRA2A, HERPUD1, JUND, BTG2, CHD1, CSRNP1, HSPH1, STIP1, USP36, ZFAND5, NEU1

Column: NIHMS1789716-supplement-Supplementary_Tables.xlsx-TableS4-Unnamed_5
Genes (231): BCL6, TOB1, ZC3H12D, CKS2, GEM, SERPINB9, RANBP2, RBM39, SKIL, UBB, GLA, HNRNPH1, NFKB1, TUBB2A, NASP, DUSP2, STAT3, FAM177A1, FOSL2, LMNA, JMY, DEDD2, HBP1, RBBP8, SRSF3, PER1, GPBP1, DUSP5, CXCR4, SRGN, DNAJA1, HSPA9, ELL2, TOB2, SESN2, SLC2A3, EZR, NFKBIA, DDX3X, DNAJB6, UBC, H3-3B, ETF1, DNAJB9, YPEL5, PFKFB3, CD55, SLC7A5, MYADM, PAF1, SLC38A2, NR4A1, BTG1, BEST1, SRSF6, BTBD19, PDCL3, TSC22D2, ATP1B3, SOD2, SERTAD1, ZBTB10, TUBA4A, MTHFD2, DNAJA4, DCTN6, AMD1, WDR74, ZFAND2A, JUND, DNTTIP2, RHBDD2, H2AZ1, NR4A2, CNOT6L, OAZ1, DUSP4, SNX9, HSPA8, SAT1, ARL4A, ZFP36L2, PRMT9, ARID5B, SDCBP, HSPA4, MAT2A, CCDC117, SIK1, H2AZ2, RBM8A, SYAP1, UAP1, CSRNP1, RELB, AREG, GK3, DDX27, GPCPD1, DDX3Y, ZNF165, AHR, EIF1, DUSP10, EZH2, GSPT1, HEXIM1, IDI1, DENND4A, GABARAPL1, CALM2, DNAJB1, GTF2B, ZFAND5, FGFR1, B4GALT1, NMB, MOB4, NOP58, FABP5, NUP98, CYCS, NR4A3, IFRD1, PPIL4, NFE2L2, GNL3, MRPL1, AHSA1, CACYBP, KDM6B, PDCD4, HSPA5, POLR2A, FKBP4, HSPD1, ZFP36, EIF4A3, TNFAIP3, BRD2, JOSD1, MXD1, PMAIP1, AHI1, NEU1, ICOS, TUBA1B, NAMPT, TUBA1C, REL, HSPH1, HSPE1, FILIP1L, CDK16, CCR7, ZC3H12A, PRDM2, SOD1, NXF1, DDIT3, RANGAP1, RGPD5, USP36, CLK1, TUBA1A, POLR3E, SARAF, RGS2, CD83, SELENOK, NUSAP1, BICDL1, TOPORS, GNAS, IVNS1ABP, PPP1CB, CREM, SRSF7, PPP1R15B, HSPB1, HSP90AB1, ZNF331, PIM3, RASGEF1B, ZBTB1, RNF19A, CTNNAL1, TGIF1, CYP51A1, CHD1, BIRC3, ERRFI1, UBE2B, KPNA2, PLIN2, TRAF4, TSPYL2, MORF4L2, PPP1R15A, EIF5, RHOH, NAB1, SAMSN1, CDKN1A, NAF1, RGCC, NR3C1, VPS37B, SLC5A3, FAAH2, PDE4B, TRA2A, HSP90AA1, GNA15, HERPUD1, CCNH, STX11, ZNF410, CHORDC1, TENT5C, ARL4D, PTP4A1, FTH1, JUNB, PGAP1, GLS, MASTL, HIPK1, TUBB4B, NUCLEOLIN, GK

Column: NIHMS1789716-supplement-Supplementary_Tables.xlsx-TableS4-Unnamed_6
Genes (132): HSP90AB1, ELL2, RAPGEF1, ETV3, SGK1, GNA15, NFKB1, ZNF267, FOSL1, TSC22D2, NFE2L2, PHLDA2, CKS2, MGAT1, LGMN, CCL22, ZC3H12A, B4GALT1, IL1B, HSPB1, TNF, EDEM1, MAP2K3, EIF4A3, CD83, FOSL2, NFKBIA, TGIF1, RGCC, CXCL8, ARID5A, LMNA, STX4, PDE4DIP, PTPN1, PLK3, PPIA, PNP, PPIF, RASGEF1B, TPRA1, PIM3, EZR, CDKN1A, NELFCD, THAP2, GPR157, HSPD1, AHSA1, MCL1, PDE4A, FLNA, SLC7A5, ATP1B1, SOD2, SNX9, AVPI1, UBC, CFLAR, HLA-DRA, TUBB4B, MYADM, TXN, GPR183, NR4A1, CRIP1, INSIG1, ANKRD28, NFKBID, DUSP2, ZNF331, DNAJA4, IRAK2, HSPE1, NRIP3, DOT1L, HSP90AA1, PPP1R15A, SQSTM1, ICAM1, MAFF, SPAG9, HSPH1, BIRC3, PRDX1, ATP1B3, GEM, KLF6, KLHL21, HLA-DQB2, PDGFB, FKBP4, SLC7A1, DBI, CCT2, WTAP, INF2, NFKB2, PHLDA1, MRPL18, DNAJB1, STIP1, EIF4A1, FILIP1L, SLC3A2, SELENOK, PLEK, G0S2, IL1A, NR4A3, TNFAIP3, TPM4, PDE4B, HSPA1A, CXCL2, DNAJA1, CD74, TRAF1, HSPA8, CREM, INHBA, MAMDC2, CRIP2, FOSB, CSRNP1, SERTAD1, GLA, GK, NR4A2, BAG3, ALCAM, KDM6B

Column: NIHMS1789716-supplement-Supplementary_Tables.xlsx-TableS4-Unnamed_7
Genes (177): HSPH1, KDM6B, CD244, ADIPOR2, JUNB, FAM53C, ALG13, PAF1, PHLDB3, HSPA5, GNA13, DNAJB1, MAT2A, SIK1, CREM, TRAF4, DUSP4, PPP1CB, NGLY1, EOLA1, SLCO4A1, DUSP10, RGS2, TUBA1B, YWHAE, WDR45B, TUBB4B, NFKB1, H3-5, MORF4L2, SLC20A1, DNAJA4, PPP1R15A, GLA, NFE2L2, FKBP4, CD83, HLA-DQA2, CD55, HSPA8, HSPE1, PTP4A1, UBE2B, VPS37B, CASP9, TENT5C, SQSTM1, CYP51A1, SKIL, NAMPT, TOB2, RRM2B, TAMALIN, MKNK2, NUP58, CXCR4, SERPINB9, ZNF331, DNAJB6, BACH1, PCNX4, NR4A2, DEDD2, IER2, ELL2, RASGEF1B, CYCS, PRNP, SRGN, RSL24D1, NABP1, USP36, SLC25A4, NR4A1, GNL3, CKS2, TGIF1, UBB, CDKN1A, NAF1, SPATA2L, DNAJA1, SERTAD1, IDI1, HSP90AA1, EOLA2, H2AZ1, TUBA1A, CCDC117, EIF1, SH2B3, EZR, EIF4A3, SAT1, GPR183, REL, MAP3K8, SDCBP, NEK1, CALM1, AKIRIN1, TSPYL2, HSP90AB1, ATP1B3, PEA15, PABPC3, CALR, TRA2A, WTAP, NFKBID, ANKRD37, PDE4A, TCP1, HMGCS1, BCL2A1, HNRNPH1, RUBCN, SELENOK, NR4A3, INSIG1, TUBA1C, FAM177A1, ZNF141, SLC2A3, CHD1, MEF2D, GOLGB1, ETF1, STRAP, DUSP2, YPEL5, PRMT9, SLBP, TOB1, TSC22D2, BCAS2, ARL4A, ARID5A, H3-3B, LMNA, NFKBIA, UBC, HSPD1, ATP6V0C, LY9, MCL1, SYAP1, IFRD1, PDE4B, RILPL2, MAPK1IP1L, GOT1, ZNF165, CHORDC1, MTMR6, CDC37, RGS16, NASP, RGPD5, GTF2B, DDX21, AHSA1, DDX3Y, JMY, TAF13, EGR3, TNFSF9, PER1, MYADM, ZFAND5, ISCA1, IDS, CSRNP1, ELF1, JUND, SLC5A6, POLR2A

Column: NIHMS1789716-supplement-Supplementary_Tables.xlsx-TableS4-Unnamed_8
Genes (122): PDCD1, SRP14, GSTP1, PSME2, PSMB1, RGS2, CYCS, HAVCR2, RGS1, IGFLR1, CALM3, UBE2F, CLIC1, SRI, TIGIT, SAT1, IFI6, ARPC3, JAK3, SERF2, PSMB9, HLA-A, FTL, EDF1, CD38, GBP5, CMC1, VCAM1, UBC, CRTAM, PGAM1, GPI, ATP5MC2, CD2, HSPA8, COPE, RAB27A, COX5A, PRDM1, PARK7, TMBIM6, HLA-DPB1, PSMB6, BCL2L11, GOLIM4, SOD1, RPL12, PGK1, CXCR6, CADM1, IFITM2, PDIA3, CD27, KIR2DL4, ACTR3, OASL, ARF1, IL2RG, RNASEK, CD8A, SNAP47, NKG7, HSP90AA1, LYST, ANXA5, CCL3, ISG20, PRF1, IL32, PSMA2, CHCHD2, TIMD4, OAZ1, TPI1, SH2D1A, CTLA4, KLRD1, ENTPD1, SH2D2A, HLA-DPA1, CHST12, UBE2L6, STAT1, PLAAT4, ENO1, PSMB10, ALDOA, BUB3, COTL1, ATP5MG, GAPDH, ITM2A, GZMB, SUB1, H3-3B, GABARAP, AFAP1L2, IFITM1, LCK, UBB, GBP2, HERPUD1, CASP4, PTPRCAP, HMGN1, SIRPG, HMGB2, SERPINB9, RHOA, FCRL3, ACP5, PKM, PSMB8, BST2, CCL4L1, IFI16, CD74, PSMB3, FKBP1A, GZMK, ISG15, MIF

Column: NIHMS1789716-supplement-Supplementary_Tables.xlsx-TableS4-Unnamed_9
Genes (97): ISG15, RNF19A, TFRC, ETV7, TP53INP1, CTSB, MAF, HS3ST3B1, UBE2L6, GABARAP, PDCD1, CCL3, SH2D1A, PGAM1, TMEM50A, DNPH1, PMAIP1, MTHFD2, UCP2, ZBED2, HSPB1, ARL6IP1, PIM2, SOD1, SYNGR2, RHOC, IGFLR1, LYST, TAP1, PELI1, ARPC4, CACYBP, HLA-A, TMEM140, SIRPG, CFLAR, TMEM59, TIGIT, BATF, TNFRSF18, BTG3, GBP2, TMBIM6, CALM3, DUSP4, EPSTI1, VDR, SAT1, MAP1LC3A, CD200, ARPC3, IFI16, LY6E, HLA-C, GALM, ECH1, RAC2, PRDX1, RGS1, ENTPD1, CD4, HMGN1, HAVCR2, VCP, MAGEH1, CARD16, PSME2, SPOCK2, PRKAR1A, HLA-DPA1, FKBP5, PARK7, CD74, TPI1, LBH, TNFRSF4, ARF1, RHBDD2, CD38, BRK1, PRDM1, MYL6, HLA-E, SERPINB9, SRP14, MICAL2, BST2, PDE7B, MAT2B, FKBP1A, MX1, IL2RB, GPX1, CD27, ISG20, CD7, STAT1

Column: NIHMS1789716-supplement-Supplementary_Tables.xlsx-TableS4-Unnamed_10
Genes (117): ANXA5, SOCS3, GAPDH, OAZ1, RAB8A, CTSS, HSPA8, C1orf162, GABARAP, KYNU, EPSTI1, PSME1, PTGER2, MXD1, FTH1, RHOA, NAMPT, CD300A, FPR1, SERPINB1, GBP1, FCAR, FPR2, ATF3, PLAAT4, TPI1, LAP3, SQOR, ACTR3, LCP2, VAMP5, STAT1, ENO1, SRGN, APOBEC3A, LITAF, BCL2A1, SAT1, S100A11, GBP4, PSMA4, CD55, PGAM1, MOB1A, IFI6, CAPZA2, WSB1, PGK1, CAPZA1, CDC42, MYL12B, PPP1R15A, SLC31A2, ATP6V1G1, UBE2D3, HNRNPK, NMI, ALDH1A2, LDHA, GLIPR2, CCRL2, PTGES3, B2M, NINJ1, FCGR2A, MYL12A, ADM, H3-3B, HCK, LILRA5, CFL1, NLRP3, HLA-C, IL4I1, SOD2, HLA-A, UCP2, RAB5C, IFITM1, ARF1, DDIT4, ARPC2, TREM1, OR2B11, ETS2, RIPK2, UBE2D1, LILRA3, CDC42EP2, CASP1, SAMSN1, CD53, ACTB, ACSL1, TNFAIP3, HBEGF, IFITM3, UBE2L6, ISG20, ATG3, ARPC4, SH3BGRL3, MYD88, TIMP1, STXBP2, DNAJA1, LY6E, PSMB9, LCP1, GBP5, NR4A1, HLA-E, SIGLEC14, MT2A, CLIC1, PFN1, IGSF6

Column: NIHMS1789716-supplement-Supplementary_Tables.xlsx-TableS4-Unnamed_11
Genes (46): IFITM1, HSPA1A, ANXA6, LY6E, RBMX, UBC, HSP90AA1, DNAJB1, HSPE1, GBP1, HSPA8, HFE, SAT1, DUSP1, NFKBIA, RPLP0, SYNGR2, ENO1, TMSB4X, PSME1, GAPDH, HLA-C, EPSTI1, GADD45B, RHOB, PPP1R15A, UBE2L6, BHLHE40, HSP90AB1, HSPB1, B2M, RPL3, ALDOA, TMEM120B, CAPZA1, FOS, IFI6, KLF6, FKBP4, IFIT2, RPL10, STAT1, CTSS, CD69, HSPA5, IFI44L

Column: NIHMS1789716-supplement-Supplementary_Tables.xlsx-TableS4-Unnamed_12
Genes (35): NAV2, TRABD2A, EML4, PSIP1, RIPOR2, PASK, PLAC8, APBA2, MLLT6, TCF7, DENND4A, SYNE1, SORL1, ITGA6, ANKRD36, NOL4L, IGF1R, FAM117B, RGPD6, RASGRP2, AKT3, FMN1, NAIP, RCAN3, ZBTB20, SLC25A37, DENND5A, TMEM63A, CAMK4, LDLRAP1, PLXDC1, MCUB, LEF1, KIF24, FOXP1

Column: NIHMS1789716-supplement-Supplementary_Tables.xlsx-TableS4-Unnamed_13
Genes (25): CAMK4, FOXP1, SCML4, RPS3A, RPS18, FLT3LG, VIM, C1orf162, TCF7, LDLRAP1, AQP3, ABLIM1, RPL32, PLAC8, SVIL, MGAT4A, RPLP2, TC2N, ZNF516, EEF1A1, FAM117B, RASGRP2, TMEM181, NOL4L, S1PR1

Column: NIHMS1789716-supplement-Supplementary_Tables.xlsx-TableS4-Unnamed_14
Genes (11): ANKH, EME2, APOE, IGFBP2, SPDYE6, RNPC3, ARGLU1, VPS8, PCNX2, TPCN1, TGFBR1
